Paper: PMC5987481
Source: Rummagene, which extracts columns of genes from supplementary tables. Genes are given as human symbols even where the study used another organism, and not in the table's order.

Column: 13148_2018_507_MOESM1_ESM.docx-6-gene; 13148_2018_507_MOESM1_ESM.docx-7-gene
Caption: of the IBD-BIOM project. The recruitment of patients from Edinburgh has been described elsewhere [**1**]  Supplementary Tables 1-8. Demographics of IBD patients and healthy controls (1-4), PCR primers (5), number of samples per analysis (6) and in silico analysis of transcription factor binding sites in gene promoters (7, 8). (DOCX 70 kb)
Genes (9): BACH2, B4GALT1, IKZF1, MGAT3, ST6GAL1, DERL3, KMT5B, LAMB1, SMARCB1
